Source: Rummagene, which extracts columns of genes from supplementary tables. Genes are given as human symbols even where the study used another organism, and not in the table's order.

Genes (14): AHI1 BCLAF1 DEPDC5 EIF4ENIF1 ERLIN2 FBXO7 MYB PISD PRR14L SFI1 SYN3 TRIL YWHAH ZNF703
Column: BMRI2016-2395341.nxml--Gene_symbol; BMRI2016-2395341.nxml--Ensemble_ID
Caption: rs6988263, rs12156293, rs1568658, rs5994449, and rs5753816 are involved in distal transcriptional regulation (Table 3). **Table 4**  Summary of liver cancer-related regulatory SNPs and potential target genes validated by rVarBaseENSG00000029363ENSG00000135541ENSG00000231028ENSG00000118513ENSG00000183779ENSG00000147475ENSG00000183154ENSG00000253161ENSG00000254290ENSG00000228421ENSG00000176734ENSG00000255690ENSG00000100150ENSG00000100225ENSG00000185666ENSG00000183530ENSG00000241878ENSG00000184708ENSG00000199248ENSG00000198089ENSG00000128245ENSG00000128254ENSG00000205853ENSG00000230736ENSG00000243519ENSG00000241954ENSG00000232218

Paper: PMC4939323
